Paper: PMC13779048 (part 1 of 2)
Gene lists read by software from the paper's tables and supplementary files (Rummagene). Names were converted to human gene symbols, whatever the organism studied; row order is not kept.

Column: media-3.xlsx-Sheet1-Supplementary_Table_3_List_of_genes_in_Xenium_panel_108_genes_overlapping_CosMx_probe_set
Genes (195): CSF1R, CD3D, CD48, CSF3R, ZEB2, RNASE1, IER5L, ICAM1, IFITM3, HLA-DQA1, CX3CR1, STK11, TSPAN13, FCGR3A, CXCR4, TIMD4, VNN2, HIF1A, CD300A, FSCN1, GBP1, TBX21, TMEM154, JUND, CCL8, FLT3, IFIT3, LILRA4, IFI27, PLCG2, CDKN1C, CD69, SCARB2, CST7, CLEC7A, G0S2, AIF1, TIMP1, FERMT2, CD4, CD8B, LAMP3, HLA-DPA1, IL1B, MME, ITM2C, PLAC8, SLC40A1, SLCO2B1, CD79A, TCF4, EMP3, PTPRC, PTGDS, FCGR3B, MERTK, MAFB, EBI3, JAK1, SPIB, ITGAX, CXCL3, HLA-DPB1, TNFRSF1B, ITGAM, TNFAIP3, C1QB, CCL19, PLTP, CFP, FOSB, CD1C, FCGR2A, CCL17, KLF2, SELENOP, XCR1, ICAM3, TREM2, LGALS1, FCN1, KLKB1, MS4A1, POU2F2, CXCL10, CD68, KLF6, SLC24A4, STAB1, LYZ, EREG, CEBPB, NFKBIA, CAMP, TOP2A, TCF7L2, APOE, CEBPA, CDKN1A, REL, HDAC9, SPP1, DNAJB1, STAT1, CXCL13, FABP4, CD14, CCL18, MT1E, CXCL11, MYD88, MZB1, FCER1A, HLA-DRB1, HTRA1, CXCL9, IL1R2, ANXA1, GZMB, CD74, JCHAIN, FABP5, HLA-DRA, FN1, S100A12, NR4A1, CD52, RGS2, MT1X, TCF7, CCR7, CD8A, CMTM2, C1QA, RIPOR2, C1QC, CCL13, CLEC10A, ID2, MAF, CD300E, CLEC4C, STMN1, THBD, CXCR2, C12orf75, CLEC5A, COLEC12, CCR2, SPN, MMP19, FCGR1A, ATF3, ISG15, PYCARD, KLF4, PPA1, SIRPB1, F13A1, CD36, IL32, CYP4F3, ZNF331, LAP3, VCAN, MRC1, MMP2, LYN, NUPR1, NCF1, CLEC9A, NCAM1, LPL, VSIG4, IRF1, PLD4, CXCL2, CD163, APOBEC3A, CD3E, PLAUR, PID1, EGR1, S100A10, S100A11, IER3, FOLR2, IFIT1, LMNA, FOSL2, LGALS2, LYVE1, HBEGF, MARCO, TNF

Column: media-4.xlsx-Sheet_1-Unnamed_1
Genes (897): IRF8, SPATS2, PILRA, SLC24A4, TOP6BL, TNF, FKBP11, SPC25, CD27, NACC2, TESPA1, OPTN, CD82, CD9, LGMN, SARAF, BEX2, LILRA4, SLC15A4, FCGR2A, PLCB1, ADGRG5, ANKRD28, H1-5, STMN1, IRF4, RAB32, TUBA4A, CASS4, MTMR11, ZAP70, C19orf38, SECTM1, CTSG, FPR2, OFD1, CXCR2, OSCAR, APOBEC3G, CAMK4, SPCS2, PPM1K, POLQ, CD101, SP110, UBE2C, LENG1, SSR4, PKMYT1, S100A9, TRIM38, MLPH, EXOSC6, MYDGF, PLEKHD1, TXNDC5, NDST2, TRAPPC10, PCDH9, TNFRSF21, LIME1, DNASE1L3, MAOB, KIF15, PHACTR1, SHD, MCPH1, CD3G, VASH2, PLXDC2, ANP32A, PLTP, NIBAN3, RASGRP2, IGFBP6, MARCO, IFITM1, RPL23A, NSMCE3, LEF1, GNLY, SLCO2B1, CTDSPL2, PLGRKT, TXNDC15, PTPRS, PNOC, C1QB, CYP46A1, GCSAML, POLD4, SWAP70, SH2D1A, ERLEC1, MT1E, UPF2, CKAP2L, SERPINF1, CCNB1, CD37, CD69, NFAM1, TRAF4, BLK, DNAJC19, TCF7L2, SEMA7A, XBP1, MANF, APOBEC3C, RASGRP1, CD247, GPR171, LAT, ORMDL2, TLR2, MS4A6A, COL27A1, PPP1R14B, MATK, PTPN7, CDKN3, TIAM1, TLR8, CTSS, CD3E, ODC1, NCK2, CCL5, SYVN1, CENPA, CRACR2B, FCGR1A, TNFRSF25, HDAC9, DLGAP5, SLC25A37, PRDX2, LMAN1, DIP2A, PLCG2, TREM1, MEI1, PSAT1, CASK, CDK1, CCDC88C, ACAP1, SLC1A3, SIGLEC1, CPNE5, SELENOP, SESN3, BIRC2, TROAP, ZNF675, ACSL4, SPC24, RPL34, GFER, KLRD1, PIK3IP1, AQP9, FKBP5, EAF1, PAX5, CRYM, DEPDC1B, TPM2, RAB29, HYI, SC5D, KIF14, TPD52, TC2N, SH2D2A, RPS23, HNRNPH1, PTPRA, JAK3, XPO6, LCK, EEIG1, CST7, CD55, OXNAD1, NCF2, FN1, ESCO2, G0S2, RPS17, SMIM5, SYNE1, UBE2T, FCER1A, RABAC1, CCDC144A, RCAN3, H3C2, MNDA, NTM, HPGDS, MS4A4A, KIF23, ALDH1A1, KIFC1, CLEC7A, ARHGAP24, SIDT1, FOXM1, SACS, MMP9, LY9, CTLA4, CD36, CD1D, GPBAR1, EPHB1, PROK2, TSC22D1, TPSAB1, SIRAL2, PACSIN1, ATP6V0A2, OLR1, C1orf56, EXOSC8, ALOX5AP, MANEA, HSPA1B, CDA, C1orf21, SKA1, CHLSN, TIMP3, SIT1, ZEB1, TNFRSF4, CYB561A3, ASGR1, PRADC1, CEMIP2, PPP1R14A, H3C4, MDFIC, CD3D, ITM2A, KRT5, SDC3, SIGLEC15, ASGR2, CD38, C12orf57, TBC1D10C, TNIK, OTULIN, GPR84, TENT5C, AGO2, FGD6, NECTIN1, VNN2, MS4A2, RNASE1, S1PR3, PIMREG, GTSE1, CYB5D1, SEC11C, SLC7A11, IL3RA, CD93, CBX5, SMARCB1, PHEX, LYRM4, INPP5D, JCHAIN, BUB1B, DHRS9, AP3M2, RASD1, CD52, ALOX5, PDE3B, SLC12A3, CD74, THEM4, POU2F2, CD79B, HOPX, BCL7A, POU2AF1, EBPL, LRRC75A, PLAAT4, SPOCK2, ZNF276, EREG, ZNRF1, SYPL1, PIK3R1, ENTPD7, TSPYL2, NLRP3, CCL4, JSRP1, CBFA2T3, SLC38A5, BACE2, CIB2, ZNF791, CFP, BANK1, CARD9, FNBP1L, PHTF2, MEF2C, SLC2A4RG, RPS13, SDS, RPL31, TMEM8B, JUN, BEX4, TNRC6C, DNAAF1, NID1, CLEC10A, EHD2, TPSB2, STN1, RESF1, STEAP1, MSR1, NOTCH4, SLC44A1, NEK8, HMGN3, C12orf75, ARFGEF3, S100P, PYHIN1, PKIG, PPP2R5C, PATJ, DIXDC1, CD8A, KLF3, TK1, NRGN, NEK2, LRRC26, SLAMF7, CLEC5A, MND1, VSIG4, PRKCH, RHEX, EGR3, SERPINB2, LAMP5, ABLIM1, MARCHF1, CFD, CDKN2D, RGL4, MEF2B, AIF1, SIL1, RENBP, CLU, LILRB5, TCF4, SLC18A2, PTP4A3, TCL1A, LMNB1, ZC3H12D, MAFB, CD7, CDKN1B, SNX29, ANLN, SYNGR1, AURKB, TIGIT, ACP3, YPEL3, MSRB1, TENT5A, RALGPS2, SPAG4, LGALS3, SULT1A1, MYBL1, CRBN, RPS26, NR4A1, SMYD3, CHAF1A, TMEM176B, BUB1, MMP19, LAT2, SHCBP1, FHIP1A, CXCL8, SCT, SLC38A1, ODF2L, CLIC3, C5AR1, ARAP2, RPS29, TAPBPL, POC1A, PITPNC1, TTN, LRRK2, ANXA1, TMEM51, BCAS4, CMC1, KLRG1, RASA2, SIGLEC6, BCL2, ZWINT, MYO1B, LILRA6, PTGDS, DOCK4, HCST, MPP7, PLXNA4, CD14, NOP53, FOLR2, IFT57, GZMB, MBOAT7, MERTK, TARS3, CSF3R, NOP58, MKI67, CD2, NKG7, SNAI1, ASF1B, GZMA, ASIP, PRDM2, GMPPB, PHF1, SDC2, HES1, P2RY6, C1QA, CD300E, SUSD3, SELPLG, FOSB, MDM4, CD8B, PLPP5, MGST1, HDC, SMIM14, SAMD3, BICDL1, BTK, IGSF6, TREM2, EPB41, PRDX4, PRF1, KIF2A, CCNB2, PEBP1, ATXN7, TMEM243, PLA2G7, IER3, LILRA1, IL1A, CPA3, UPK3A, PLBD1, SPN, MAL, TTK, S100A12, ABTB1, DIAPH3, KIF11, PABPC1, CTSW, CEP55, RCSD1, AKNA, LYAR, SCAMP5, NSMCE1, ARHGAP11A, UBB, CLSPN, CUX2, SUSD1, HMMR, STAB1, DUSP6, PLK1, IL1RN, RPS27, H2AC20, APMAP, CAPG, CAV1, TXNDC11, TBC1D4, LGALS2, CLEC12A, RPSA, FYN, KIF2C, CALB2, CTNNBL1, PTPN4, FCGR3B, CD163, SKAP1, KCNK17, SP140, MSRA, CRELD2, MAPK6, CNOT6L, C11orf24, UBE2J2, SELENOK, HJURP, APOBEC3A, PFDN6, FBN2, ABHD15, HLA-DOB, MT1G, FCMR, DERL3, ADD3, LTC4S, PHGDH, KIT, CDCA8, CENPF, CNRIP1, MYCL, COBLL1, DGKA, TNFRSF18, F3, SGO1, F13A1, ANKRD39, UGCG, BTN3A2, CYP1B1, ALG14, THBS1, PTCRA, NOTCH2NLC, MZB1, GPNMB, ARSA, CSTA, SCN9A, DEPDC1, CTSK, SOCS1, UHRF1, BSCL2, CD96, LTB, EPB41L3, EGR1, TNFRSF17, SOX4, XCL2, ADAM28, FAM20A, EAF2, TOR3A, RBP7, GZMM, TMEM170B, BIRC3, CDCA5, TLR9, SLC8A1, INPP4B, CADM1, ZFAT, CLEC2D, PROC, SERPINA1, ITM2C, ADCYAP1, GPR35, SNRK, PCLAF, GZMH, FCRL5, IL1R2, HPGD, IL32, RAB27B, CDCA3, QPRT, PIP4K2A, PPP1R15A, CREB5, JMJD6, IFITM2, TSHZ2, LYZ, RPL8, P2RY10, FCRL1, ADRB2, STX3, RAPGEF6, SLC17A9, PYCR1, SKA3, ICOS, RHOF, STX7, KLRK1, LEPROTL1, SYS1, TNFAIP3, MCM10, TLR4, CCL20, FAM89B, MTARC1, SETBP1, HVCN1, SYNE2, MPEG1, BCL7C, LDHB, TNFRSF13C, ZBP1, EVL, CCND2, SRPK1, MSL1, GLS, LAPTM4A, ABHD5, MAFF, IL33R, PLD4, PTGS2, NCAPG, FPR3, IRF7, SDC1, LBH, CORO1B, PPM1J, ITK, C16orf54, H1-3, PDE4D, CD40, BATF, TRAT1, GIMAP7, PGP, PREX1, TSPAN13, CDC20, LY86, C1QC, ORAI2, RPS5, MRC1, WDFY3, RPL39, CYP27A1, SPARC, NUPR1, SYTL3, RUNX3, VMO1, BCL11B, CD6, IFI27L1, TNFSF8, ACOT7, SPIB, PTPN22, STAT4, MS4A1, IL1B, PTGIR, TYMS, NFKBID, PBXIP1, MBD4, FUZ, ROGDI, CCDC183, ABHD17A, EEF1G, MYBL2, ATM, NOSIP, LMO4, PRDX6, PALM2AKAP2, IL2RB, FPR1, IKZF3, KBTBD11, LDLRAP1, NUSAP1, SLC45A3, CBLB, PMF1, NCOA3, CHPF, CX3CR1, CDC42SE1, FCN1, DRAM2, FLT3LG, GNG7, A2M, TESC, SELENOS, PPIF, PRAM1, RPLP2, RHOH, SIGLEC14, SLC11A1, PAG1, CHST12, PAXX, NFKBIZ, SORT1, SQSTM1, SLC25A4, SLC35F3, CKB, NUCB2, RPL30, GNG2, FAM111B, VSTM1, MME, GCA, DSC2, MLLT6, RORA, TPX2, PARP1, SEMA4D, SMARCD3, FMNL2, NDC80, ADGRG3, CDT1, RRM2, SDF2L1, LIMD2, P2RY8, OCIAD2, DAPP1, TMEM238, CCNF, CCR7, CYFIP2, TMEM52B, TMEM154, CD28, PYGL, EGLN3, NMT2, SEPTIN1, CD83, AFF3, BCL11A, ZBTB20, KLRB1, CTSL, SAPCD2, SPON2, GATA2, ANK3, PDLIM1, SLFN5, SMAD7, TRADD, FGFBP2, CCDC50, COL6A1, RAB30, E2F2, ELF2, CD33, SMPD3, P2RX1, KNL1, DUSP2, FKBP2, SERPINF2, KIF20A, RGS13, CCRL2, FGD3, ETS1, CPVL, PRXL2A, SIRPA, CDCA2, STRIP2, BST1, FOSL1, ASPM, SYNGR2, NUF2, RBM38, CIT, SAMSN1, C2, PLAC8, SLA2, CSF1, MELK, GZMK, VWA5A, BIRC5, CLEC4C, SLAMF8, PIM2, CD79A, CD24, CD19, ST6GALNAC4, NUDT16L1, TCF7, RNF125, VCAN, CD22, ORAI1, PRC1, PPM1G, MAP1A, SPECC1, IL7R, CLEC4E, HCAR3, ITGAL, LILRB2, SELENOM, TOP2A, ITPR1, VPREB3, RPL13A, CAVIN2, SLC9B2, NME8, CXCL3, CMTM2, SFT2D3, CENPE, HERPUD1, KLF2, OLFML2B, NFKBIA, KIF4A, HSD17B8, COXFA4L3, ASB1, S1PR1, LEO1, IRF1, MT-ND6, CCNA2, SFXN1, S100A8

Column: media-5.xlsx-Sheet_1-Unnamed_1
Genes (440): VWA5A, RHOH, CCND3, MBD4, CST7, FN1, CRACR2B, CHPF, MEI1, MANEA, OLFML2B, SWAP70, RALGPS2, THBD, PHGDH, KIT, MZB1, EVL, RENBP, OLR1, CXCR4, CAV1, LIME1, NSMCE1, SLC11A1, BSCL2, AQP9, PHACTR1, SLC8A1, LIMD2, LY86, CLEC2D, SYVN1, CREB5, BLK, PMAIP1, G0S2, C5AR1, PTGS2, SYNE2, TENT5A, MS4A2, IL1B, NR4A1, CXCL8, HSD17B8, SPCS2, SKAP1, HPGDS, ST6GALNAC4, TCF4, PLBD1, FCGR1A, EPB41L3, FCN1, CD24, UPF2, TIMP3, ADAM28, SLC45A3, IL1RN, CD69, BCAS4, TIGIT, PRDX6, CXCL3, KLRB1, LAT2, ACSL4, INPP4B, PLPP5, ANPEP, CD38, TENT5C, TSPAN13, CYP27A1, LRP1, FCMR, TMEM176B, IGSF6, SLC38A1, MEF2B, MNDA, HYI, RORA, SP140, CPVL, P2RX1, FCRL5, MSR1, BACE2, GNG7, CD40, HERPUD1, C11orf24, FAM20C, QPRT, TRAT1, EGR1, SOX4, PIM2, MLPH, SEPTIN1, BST1, OFD1, DUSP2, CCDC144A, SIRPA, DNAAF1, ODF2L, MAPK6, ERLEC1, APOBEC3A, PALM2AKAP2, C12orf57, SLC18A2, PPP1R15A, MMP19, LYZ, FKBP11, STX7, LMO4, PDE3B, LGALS3, CCND2, LILRB5, SIRAL2, TREM1, RGS13, NUPR1, BIRC3, MYDGF, TRIM38, CCL5, SYPL1, ANXA1, MS4A6A, S100A9, LDHB, MANF, NCOA3, FCGR2A, SIGLEC6, SPAG4, IL16, IFT57, RAPGEF6, EGR3, CD247, RHEX, LTB, ATP6V0A2, CSF1, PRDM2, PRADC1, VSIG4, SIL1, TSPYL2, DNAJC19, NOP53, GATA2, TNIK, PDE4D, SDC3, LILRA5, ITPR1, PRDX4, APOE, SSR4, NDST2, BCL11B, GPNMB, TLR8, SAMSN1, GIMAP7, SERPING1, ORAI2, FOSB, PLXDC2, WDFY3, FAM20A, MARCO, CFD, MSRA, TLR2, HVCN1, CD96, GZMA, SELENOS, TXNDC11, ALG14, C1QC, PTPN22, LILRB4, UBB, SMYD3, CAPG, SDF2L1, LAT, TOP6BL, VCAN, MS4A1, LILRA6, PYGL, EEF1G, ARSA, SMIM14, CADM1, MEF2C, PILRA, BTK, ALOX5, RHOF, DUSP6, SOCS1, IL7R, SLC38A5, NFKBIZ, CD74, CD2, LMAN1, ARHGAP24, TMEM243, TREM2, CSF3R, ANKRD28, ZNF791, PYCR1, NFKBID, FKBP2, STMN1, PKIG, TBC1D10C, GCSAML, F13A1, LEPROTL1, LY9, CD3D, EREG, TESPA1, TPSAB1, TLR4, ICOS, DDIT4, VPREB3, CCDC88C, POU2AF1, DERL3, CD19, ADRB2, ETS1, CD79A, LBH, HDC, RUNX3, POLD4, SDC1, FPR3, LCK, CD9, ITM2A, TBCC, CTSW, SYTL3, TPD52, SMARCB1, TXNDC15, CD52, RAB27B, CD79B, TNFRSF13C, CYB561A3, CHLSN, NUCB2, PIK3IP1, CD27, PLGRKT, CAVIN2, REL, PLAAT4, CRELD2, SLAMF7, CD22, ZBTB20, RCSD1, UBE2J1, ITK, SELENOK, LTC4S, NFKBIA, SC5D, TESC, MDM4, PPM1K, IL33R, STAT4, PAX5, PSAT1, CD6, MARCHF1, NKG7, ODC1, DHRS9, RNASE1, TNFRSF17, LRRK2, CTSG, SYNGR1, RABAC1, CNRIP1, PBXIP1, PEBP1, CCR7, FPR1, INPP5D, HSPA1B, FOLR2, PTPN7, EEF1B2, CD7, CTNNBL1, SELENOM, BCL11A, DUSP4, CPA3, TSC22D1, JSRP1, SPOCK2, RAB32, CLEC10A, STX3, PDLIM1, MAOB, ACAP1, FCRL1, TPSB2, ACOT7, DRAM2, IRF8, SP110, CD163, CPNE5, HMGN3, LILRB2, SLC44A1, SPATS2, BANK1, LEO1, CD83, RASGRP1, SNX29, RASGRP2, IKZF3, XBP1, GASK1B, SPN, JCHAIN, TXNDC5, ZBP1, RNF125, SQSTM1, SPIB, PNISR, TUBA4A, ITM2C, RCAN3, MAL, IFI27L1, COBLL1, SERPINA1, MS4A4A, C1QA, NCF2, PNOC, CD14, CD93, CD37, CYP1B1, ASGR1, FCER1A, CD36, SDS, SLCO2B1, NTM, COXFA4L3, C1QB, CD3E, BEX4, CD3G, JUN, OPTN, PRKCH, LAPTM4A, OCIAD2, AIF1, PTP4A3, SPP1, DSC2, MAFB, NFAM1, CD300E, CD82, SELENOP, P2RY10, POU2F2, TCF7, AFF3, GZMM, HLA-DOB, TAPBPL, IL32, ALDH1A1, ADCYAP1, CLU, EXOSC8, TC2N, SLC25A4, CLEC4E, CALB2, SLC17A9, FLT3LG, S100A8, OSCAR, NMT2, RAB30, AP3M2, CNOT6L, SYNGR2, HNMT, DAPP1, SNX2, FYN, PARP1, CRBN, HPGD, CLEC7A, EAF2, SEC11C, TOR3A, CSTA

Column: media-6.xlsx-Sheet_1-Unnamed_1
Genes (1029): SIRAL2, PI4K2B, ATG2A, CCDC69, RHOC, MT1G, NLRP1, NDRG2, SCN9A, KCNMA1, TOMM34, EBI3, CLSPN, MCOLN3, MGLL, CCNF, PGAM1, NME1, ENTPD1, CENPM, RASA1, SPATS2L, FSCN1, PML, CCR7, TAMALIN, SOCS3, NEK8, IGSF21, CD2, CD1E, TPI1, CREM, RSAD2, EGR2, E2F1, CD300E, ARMH1, DEFB1, OPTN, CTSL, IRF1, CD36, CCSER1, ADAMDEC1, CDH1, RAB27A, LRRC8A, PELI2, ULK1, RRP1, EXO1, STMN1, PARP14, ARL8A, ABL2, CD1C, KIF20A, KLF9, PLAU, CKAP2L, RFLNB, EHD2, PLEKHD1, IGFBP7, LTC4S, DAG1, IDO1, COLEC12, FHIP1A, FERMT2, CYB5D1, ANLN, CIB2, GIMAP6, DBP, ST14, CORO1A, POLQ, MAPK13, KCNK10, TOX2, TMEM176B, HCFC1R1, CST6, MYC, CD82, CCL2, B3GNT5, CLIC3, PAPSS1, SETBP1, IFIH1, SUCNR1, HYCC1, GADD45B, RAI14, SLC2A6, ITM2C, NCAPH, NKG7, FAM111B, DERL3, TMIGD2, PCDH9, PKM, APOBEC3A, CDC45, PRSS36, SLCO2B1, PPP1R3B, CALU, MAMDC2, FCER1A, CCL13, CASS4, PLTP, AACS, PPA1, NLRP12, BIK, P2RY10, VNN1, PHEX, AFF3, NFKB1, C1QC, MMRN1, PLXNA4, EPSTI1, GAL3ST4, CRIP1, MCOLN2, SGO1, SLC28A3, ENPP2, IFI44, PRMT9, PDE4D, ELL2, GBA1, FABP5, CD9, NIBAN3, LYZ, ENPP4, SEMA6B, CD48, MRAS, MX1, ARHGAP11A, DUSP2, CCL20, TTK, WTAP, MAF, CLEC12A, ARSG, RIPK2, LPCAT3, NHP2, HLA-DOB, JDP2, SYNC, TOR1B, PTP4A3, THBS1, DUSP5, GPX3, CXCL8, ETS2, HEG1, COL6A1, BUB1, GPR84, SELENOP, EGR3, MSANTD3, DAPP1, DPEP2, NEXN, CD151, PALD1, ASGR2, SMPD3, APOL1, NOP53, FAM13A, CCDC183, FAIM, DPP4, MYO1D, GPR157, LTB, WLS, PTGIR, ENDOD1, CSF2RA, HOMER2, FOXM1, TNFAIP8, LAMP3, SH3PXD2A, MAPK7, NET1, RARRES1, FCN1, OTUD1, STAT2, NR1H3, DEPDC1, ASIP, CHMP1B, SPIB, CBFA2T3, PARM1, ACOT7, SKA1, FMNL2, SEMA3C, TENT5A, SCT, CDC42BPB, AOAH, LILRA4, UBE2L6, PLIN2, SPP1, SDK2, COTL1, ARL4D, C5AR2, SYTL3, ICA1, ZNF581, SLC7A8, PIM3, PALM2AKAP2, RNF144B, ZMYND15, CD52, LILRA2, OASL, SGTB, SP110, SLC7A5, ALCAM, TCL1A, ID3, SLC18B1, PTTG1, CA8, NLRP7, IER3, CCR6, SACK1D, TMEM220, C12orf75, MND1, COL27A1, TICRR, SGMS2, PTGS2, CST7, S100A12, CXCL12, GCHFR, RGS18, GABBR1, CCNB2, REPIN1, CSF3R, YPEL3, IL1B, KIAA0040, MYO1B, LRRC75A, CLIC4, GZMB, TCTN3, AEBP1, ALDH3A2, STAT1, DHTKD1, KCNJ5, ZNF331, TIMD4, GBP4, FOSL2, NICOL1, SLC9B2, MCEMP1, MAGEF1, ZWINT, PTPRO, MCM10, CRISPLD2, MCUB, SEMA7A, ACKR3, FXYD6, RETREG1, BTG1, OAS1, ADA, NFKBIA, CDH23, CKLF, GLMP, SPR, NFKBIZ, TNFRSF21, AMPD2, STRIP2, RGS2, SEC61G, CALCRL, XAF1, MEFV, MYBL2, PLD4, FUT4, IL7R, CCL3, FARP1, RNASE2, PER3, ENO1, LILRA5, SDS, PIM1, MELK, IFIT1, NUTF2, MTMR2, PHACTR1, USP18, AURKB, EMP2, ARHGAP24, H3C8, CKB, APOC1, ISG15, NRGN, PAQR5, ZNFX1, TAP1, CDCA7, CTSK, MAP4K1, IRF7, NCEH1, KDM6B, CDCA5, H1-5, SPHK1, ETV3, PDCD1LG2, CDK6, CD1D, F2R, RABGAP1L, NT5DC2, SAMD9, JUN, POGLUT1, KIF2A, PKMYT1, IL18R1, PLK1, PPP1R16A, MATK, CDK1, KIF14, NDC80, UBE2C, NCF1, LAT, STIMATE, LAMC1, MRC1, CTSD, BCL2A1, LEPR, NEURL2, CADM1, THAP2, OIP5, SMIM5, CLEC10A, SVIL, SPC24, SASH1, ATP10A, ICAM3, TSPAN13, TTC24, FRMD4A, EPS8L2, FGD5, DUSP14, GLCCI1, COX20, STEAP3, GTSE1, KMO, RUNX3, PFKP, EPHX1, HLA-DPB1, IFI44L, IL1R2, C2, MARCKSL1, VCL, FGL2, HMMR, SIGLEC15, HSD17B14, IFIT2, PLK2, MOV10, AZIN2, VAT1, IL18BP, AR, THOP1, EIF4EBP1, SLC1A4, MGST1, TRAM2, SPON2, OLR1, ERLN, TRMT6, TSPAN4, KIF23, P2RX7, MT1E, IGF1, CDC42EP3, IL4I1, STRADB, LDHB, NMB, SDC2, BIRC3, TTYH2, RNF213, TRAFD1, MAD2L1, CDCA3, CYP2S1, MTUS1, PPP2R3A, IER2, SLC12A3, PBK, IFIT5, ABHD5, HYAL2, MTHFS, COQ8A, RCAN1, XPR1, CLIP4, POLR1F, PPARG, GPR155, AXL, HSPA1A, CD300LF, DAAM1, H2AC14, SLC1A3, IL1RN, ZNF503, RNF24, BUB1B, VSIR, HERC5, EMP1, DHX58, NLRC5, RAD51, CEP68, NFATC1, CDT1, CD180, CFD, APOE, CD276, HPGDS, PLD3, ABCA6, IFITM3, SOD2, FABP3, LGALS3, HRAS, KIF18B, FN1, HS3ST1, GPR34, SLC16A6, PNRC1, MXD1, KIF11, DRAM1, LIPA, MAP1LC3A, PPM1K, CARD11, DST, FCHO2, HK2, AREG, CMPK2, ZBTB10, ISG20, BNIP3, EGR1, CRYM, ACO1, PDGFB, ANXA4, BST1, ATG16L2, S100A9, LILRB5, PDLIM7, BCL11A, MTHFD1L, LRRK2, CCNH, LAMP5, RTCB, CCDC152, CSK, CDCA2, SDC4, EIF4E, TNFRSF11A, CD209, E2F8, SECTM1, UBASH3B, H2AC6, KLF8, CCL8, MMP14, SLFN5, ADGRG5, IL2RG, CXCL2, PRDM1, TCN2, TNFSF13B, KRT5, ADAM28, LGALS1, KIF4A, KLF6, FAM20C, SLC35E4, DISC1, SIT1, TLR9, ACSL1, SLC25A37, TOP2A, NRARP, EFNB1, STARD4, FPR1, EXOC6B, PPP1R14A, CAVIN3, DIAPH3, MSRB3, ZFAT, EMP3, RSU1, ACP2, PPFIBP1, TMEM120B, P2RY14, GK5, CXCL3, OAS3, CHIT1, SLC30A1, GNPNAT1, ANTXR1, VSIG4, RETN, RRM2, LILRA1, EIF2AK2, PIMREG, IFI27, ZBTB46, MITF, VCAN, DNAJB1, PRDX2, SINHCAF, SCAMP5, HELZ2, ITSN1, CDKN3, RILPL2, TPM2, CD1B, STAB1, SERPINB9, RNF19B, SLC38A1, MT1F, ZNF462, CCL4, WARS1, FLNB, RND3, ARID5B, H1-3, OGDH, CCL18, SH3BGRL3, DPPA4, CCR5, CARMIL1, EXT1, DTNB, PARP12, HPSE, CFP, SLC7A11, GPM6B, CEBPD, IL32, CXCL10, CMTR1, NAA50, SAMD4A, CSTB, RHOF, RBP7, NEK2, APBB3, CDC6, GIMAP7, CTSB, PROC, SERPING1, GPR132, PNPT1, CXCR4, PRSS23, CEP55, JAML, EPHB1, HECTD2, CIT, BIRC5, IGFBP4, GZF1, TNF, CCL3L1, HAPLN3, NAV2, DACH1, HRH1, RAC2, VPS37B, PRC1, FCAR, FNBP1L, IFI6, FLT3, ADAR, BPNT2, CENPA, CDA, TUBA1C, ANPEP, CNRIP1, EPB41L1, DNM1, CHAF1A, B3GNT7, FPR2, MT1M, PPIC, AK4, MAFF, C1orf198, PROS1, LGMN, GADD45A, DNASE1L3, SELL, LIPN, CXADR, COBLL1, DLGAP5, FFAR4, NHSL2, COXFA4L3, LY6E, CKAP4, LGALS2, PLAC8, PADI2, DTX3L, CHST2, CDC20, SHD, LDLR, CYP46A1, ANXA5, SLC39A8, PPIF, RBP4, PRXL2A, TPGS2, NCLN, GAS6, HERC6, GPAT3, CD226, USP36, TREM2, HOXB6, DNAJA4, P2RX4, CD163L1, IL10, PTPN22, CHN2, PARP10, IFITM2, RFTN1, SRGAP1, SHFL, ZC3H12A, JCHAIN, SIRPB1, NRP1, CXCR3, PARP15, VIPR2, GCH1, IFIT3, MT2A, P4HB, CDCA8, NFE2L3, SIGLEC1, RAB38, ADIRF, GIMAP2, APOL6, PPP1R15A, ARF6, RGS10, MS4A4A, RAB3IL1, HMGA1, NOPCHAP1, EHD1, SLC11A1, CX3CR1, SIGLEC14, CXCL1, TNFRSF17, RHOU, NUAK2, JUP, MMP9, G0S2, NUF2, PGM2L1, CSTA, NLRP3, SPATA13, TMEM158, DIXDC1, CENPF, MYOF, TROAP, DUSP4, ME2, C1orf122, PTPRS, TRIP13, SAMD9L, GMPR, FBP1, JMY, HES4, TIMP1, SLC25A24, ITGB5, GBP5, SATB1, ANXA2, RBPMS, MKI67, TNFAIP3, S100A8, NUSAP1, ACP5, ARRDC4, PHLDA2, CCNA2, XIAP, UHRF1, ASAP2, TEX2, SORL1, PRKCH, GBP1, CD300C, CD55, PLEK, MAP1A, LTBP4, IFI35, GINS2, ME1, MFSD6, NIBAN2, SP140, CETN2, TMEM37, SDC3, TFCP2L1, C1QA, H3C2, NT5C3A, MIF, ZNF395, SLC40A1, PARP9, YKT6, LMNB1, PDGFC, TNS1, BCL2L11, GALNT3, RMDN3, TPX2, CCR2, TMEM170B, CLEC4E, GPI, TRIM5, UCHL3, TNIP1, PHETA1, GNG7, LHFPL2, NMI, ANKH, KIF2C, LTBP2, HJURP, PTGER2, MMP2, GSDMA, FOLR2, SPC25, SCD, KIF15, IRAK2, ECM1, RARA, TRIM22, CR1, EREG, SLC29A1, E2F2, C19orf38, TDRD7, LRG1, ALDH1A1, CLEC2D, TK1, NINJ1, LIME1, ARL5B, SERINC2, CYP1B1, SPARC, RIGI, ERO1A, SLC9A9, QPCT, CCND2, S100A10, GIMAP5, CCNB1, APOBEC3G, PSMD14, CLEC4C, CD83, PACSIN1, C1orf21, PTGFRN, GNPTAB, PID1, LIMS1, QSOX1, PPP1R14B, CATSPER1, C1QB, SKA3, DTL, BCL7A, NETO2, CSPG4, CCDC167, TMEM273, PLA2G2D, CCL4L2, KNL1, PTCRA, IL1RAP, TYMS, SEPTIN8, CD69, PALLD, ZNF141, TNFSF10, STXBP2, LGALS3BP, INSIG1, CIITA, SAPCD2, NCAPG, L1TD1, PKIB, PNOC, CUX2, RIPOR2, GIMAP8, CDK14, GNG12, SFXN3, NRAS, TRAF1, PDE4B, TUBA4A, GAPT, PRUNE2, IRF4, KANK2, ESCO2, NUB1, PTK7, CTTN, KCNN4, KCNK17, OAS2, PGK1, LDHA, CRIP2, MARCO, SLC2A3, TPPP3, TMEM265, ADAM19, DDX60, MZB1, ERCC6, FUCA1, TMEM163, INPP5F, TSPAN15, CAPN2, GATM, AQP9, CD109, HS3ST3B1, NUPR1, DEPDC1B, ICAM1, TMEM154, MX2, MT1X, OSM, ENHO, LRRC36, IRAK1, PRAM1, ASCL2, TRANK1, CITED2, VASH2, TSC22D1, PHLDA1, PCLAF, SNAI1, H2BC9, SLA2, APOL2, TENT4B, PDLIM1, ASPM, OXR1, ZC3H12C, CLEC5A, MYZAP, SH3BP4, TDP2, A2M, F13A1, CD93, F5, CCRL2, SAMSN1, ECE1, LYVE1, TRIM21, C12orf57, DPYSL3, CTSF
